Paper: PMC7279285
Gene lists read by software from the paper's tables and supplementary files (Rummagene). Names were converted to human gene symbols, whatever the organism studied; row order is not kept.

Column: ijms-21-03423.nxml--P2_Receptors
Caption: We performed a mapping of P2X and P2Y receptors (Figure 7, **Table 2**)  Expression of P2 receptors in the urinary bladder wall subregions. The intensity of immunoreaction was categorized arbitrarily: -, absent; (+), very weak; +, low; ++, moderate; +++, high. Immunohistochemistry was performed as described previously [97]P2X1P2X2P2X3P2X4P2X5P2X6P2X7P2Y1P2Y2P2Y4P2Y6P2Y11P2Y12P2Y13P2Y14
Genes (14): P2RX1, P2RX2, P2RX3, P2RX4, P2RX5, P2RX6, P2RX7, P2RY1, P2RY12, P2RY13, P2RY14, P2RY2, P2RY4, P2RY6
